Paper: PMC2577110
Source: Rummagene, which extracts columns of genes from supplementary tables. Genes are given as human symbols even where the study used another organism, and not in the table's order.

Column: 1755-8794-1-49.nxml--Symbol
Caption: As shown in Table **1**  Cell cycle related genes differentially regulated upon genistein treatmentInterphase of the mitotic cell cycleCCNB1CDC2CDCA5G2-phase of the mitotic cell cycleCENPFGTSE1M-phase of the mitotic cell cycleASPMBUB1BUB1BCCNA2CCNB2CDC20CENPECITDLG7HCAP-GKIF2CPBKSPAG5TTKUBE2C
Genes (18): ASPM BUB1 BUB1B CCNA2 CCNB1 CCNB2 CDC20 CDCA5 CENPE CENPF CIT DLGAP5 GTSE1 KIF2C PBK SPAG5 TTK UBE2C

Column: 1755-8794-1-49-S3.xls-NCCIT_GBM_RMS_0_6-SYMBOL
Caption: respective DMSO-controls. The description of the common regulated genes is given in Additional file **3**  Additional File 3Common set of differentially regulated genes. 53 genes were up-regulated and 15 genes were commonly down-regulated in the investigated NCCIT, eRMS and GBM1207 cell lines  Click here for file
Genes (15): ANKRD16 ANP32A DBNDD2 DNAJC17 E2F2 HCST HMGN2 ILF3 KCNIP3 MLKL MSI2 NDUFB1 NHLRC2 TFPI WDR4

Column: 1755-8794-1-49-S3.xls-GBM_NCCIT_RMS_1_5-SYMBOL
Genes (47): ABCA1 ACSL3 ADAMTS7 ALDH3A2 ARL3 CD82 CLDN1 CYP46A1 DCXR DDIT3 DHFR2 DNAJC21 EPHX1 FZD3 GNG7 HCFC1R1 HSPA4L INSIG1 IRF7 ITPR1 KLHL24 MAFB MT1X MYLIP NINJ1 NQO1 OSGIN1 PABIR1 PDCD6IP PPP1R14C RNFT2 ROPN1L RPL28 RRM2B SCD SESN1 SHBG SLC22A17 SLC30A1 SORBS1 SRXN1 SULF2 THEM6 TNFSF9 TP53INP1 TSC22D1 ZC3H10

Column: 1755-8794-1-49-S1.xls-Sheet1-gene_symbol
Caption: out on an Applied Biosystems 7900 PCR machine in 20 μl reactions consisting of **1**  Additional File 1Sequences of primers used for Real-Time PCR. Sequences of primers used for Real-Time PCR validation of selected genes  Click here for file
Genes (10): BUB1 CDC20 GADD45A GADD45G NANOG PDCD6IP POU5F1 SOX2 TP53INP1 TSC22D1
